Paper: PMC10006858
Gene lists read by software from the paper's tables and supplementary files (Rummagene). Names were converted to human gene symbols, whatever the organism studied; row order is not kept.

Column: main.nxml--Gene
Caption: Table 1, **Table 2**  The results of univariate Cox regressionSLC31A1PDHBPDHA1NLRP3NFE2L2MTF1LIPT1LIASGLSGCSHFDX1DLDDLATDBTCDKN2AATP7BATP7A
Genes (17): GCSH DLAT LIAS CDKN2A NFE2L2 LIPT1 SLC31A1 ATP7A DBT ATP7B GLS NLRP3 DLD MTF1 PDHB FDX1 PDHA1
